Paper: PMC11748732
Source: Rummagene, which extracts columns of genes from supplementary tables. Genes are given as human symbols even where the study used another organism, and not in the table's order.

Column: 12264_2024_1324_MOESM1_ESM.pdf-0-AC103221_1
Genes (12): ARMCX2 CBS COPS4 DNASE1L1 FCGRT HSD17B10 MOAP1 PCSK7 PPP1R8 RERE TMEM245 YIPF6

Column: 12264_2024_1324_MOESM1_ESM.pdf-0-AC121209_1
Genes (12): ARRDC1 CCDC91 CTSD ECHS1 FKBP8 GPANK1 IVNS1ABP MPHOSPH6 PCYOX1 PPP2R5A RFESD SAMD10

Column: 12264_2024_1324_MOESM1_ESM.pdf-0-ACLY
Genes (11): ARSA CCK ENTPD4 GAMT GPX4 KCNA5 MRPS22 PDK1 PSMD8 SERINC2 TMEM69

Column: 12264_2024_1324_MOESM1_ESM.pdf-0-AGFG1
Genes (13): BAG1 CD24 DAD1 ETFA GEMIN6 GRIN2C KCNJ2 MTCH1 PIBF1 PTP4A3 RPL35 SF1 TP53INP1

Column: 12264_2024_1324_MOESM1_ESM.pdf-0-ANTXR1
Genes (12): BBS2 CHD3 DBNDD2 GFER GRIP2 KCNK2 NDUFS2 PMVK RAB29 RPL37A SHISA5 TTI1

Column: 12264_2024_1324_MOESM1_ESM.pdf-0-AQP4
Genes (8): BRMS1 GKAP1 NTAN1 PODN RAB34 RPS15 SPINT2 VSIR

Column: 12264_2024_1324_MOESM1_ESM.pdf-0-ARAP2
Genes (13): BSG CMTM7 DNAJC17 FAM222B GLUL HECW2 MAGT1 OPA3 PPIL6 RBBP8 RPS16 TANGO2 WDR20
